Paper: PMC11490771
Gene lists read by software from the paper's tables and supplementary files (Rummagene). Names were converted to human gene symbols, whatever the organism studied; row order is not kept.

Column: main.nxml-Table_1-MCC
Genes (20): ADIPOQ, EGR1, FOSB, IL1B, IL6, IRF1, JUNB, LEP, MDM2, MT1E, MT1F, MT1G, MT1H, MT1X, NFKBIA, NFKBIZ, S100A12, SAA1, SELE, TLR2

Column: main.nxml-Table_1-MNC
Genes (20): ADIPOQ, EGR1, FOSB, FRS2, IL1B, IL6, IRF1, JUNB, LEP, MDM2, MT1E, MT1G, MT1H, MT1X, NFKBIA, NFKBIZ, SELE, THBS1, TLR2, TSPAN31

Column: main.nxml-Table_1-Degree
Genes (20): ADIPOQ, EGR1, FOSB, FRS2, IL1B, IL6, IRF1, JUNB, LEP, MDM2, MT1E, MT1G, MT1H, MT1X, NFKBIA, NFKBIZ, SAA1, THBS1, TLR2, TSPAN31

Column: main.nxml-Table_1-Closeness
Genes (20): ADIPOQ, CDK4, EGR1, FOSB, FOSL1, IL1B, IL6, IRF1, JUNB, LEP, MDM2, NFKBIA, NFKBIZ, S100A12, S100A8, SAA1, SELE, THBS1, TLR2, TSPAN31

Column: main.nxml-Table_1-Radiality
Genes (20): ADIPOQ, CDK4, DNAJB1, EGR1, FOSB, FOSL1, IL1B, IL6, IRF1, JUNB, LEP, MDM2, NFKBIA, NFKBIZ, S100A8, SAA1, SGK1, THBS1, TLR2, TSPAN31

Column: main.nxml-Table_1-EPC
Genes (20): ADIPOQ, CDK4, EGR1, FOSB, FOSL1, IL1B, IL6, IRF1, JUNB, LEP, MDM2, NFKBIA, NFKBIZ, S100A12, S100A8, SAA1, SELE, THBS1, TLR2, ZC3H12A

Column: main.nxml-Table_2-Transcription_factor
Genes (24): AHR, BRCA1, CEBPA, CEBPB, E2F1, EP300, ESR1, ETS1, ETS2, FOXO1, HIF1A, JUN, JUND, KLF4, MYC, NFKB1, PPARA, RBMX, REL, RELA, SP1, STAT1, STAT3, TP53
